Paper: PMC13590306
Gene lists read by software from the paper's tables and supplementary files (Rummagene). Names were converted to human gene symbols, whatever the organism studied; row order is not kept.

Column: Table5.xlsx-Sheet1-PTGS2
Genes (25): ALB, ALOX5, BAX, BCL2, C1R, CASP3, CFB, ESR1, GSTP1, HSP90AA1, ITGAL, MAPK1, MAPK8, MMP3, NOS3, PIK3CG, PON1, PPARG, PPIA, PRKACA, PTEN, SELP, TGFB1, TNFRSF1A, TNFRSF1B

Column: Table6.xlsx-Sheet1-IL6
Genes (584): ABCF1, ACE, ACP1, ACP5, ADA, ADAMTS13, ADAR, ADARB1, ADIPOQ, AGER, AGT, AGTR1, AHI1, AHSG, AIM2, AIRE, AKT1, ALB, ALOX5, ALYREF, ANXA1, ANXA11, ANXA2, ANXA5, APCS, APOE, APOH, APOL1, ATG5, ATP4A, ATP6V1G2, ATRIP, AXL, B2M, BAG6, BANK1, BAX, BCL2, BCR, BDNF, BLK, BLTP3A, BMP6, BPI, BTN2A1, BTN3A2, BTNL2, C1QA, C1QB, C1QC, C1R, C1S, C2, C3, C3AR1, C4A, C4B, C4BPA, C4B_2, C5, C5AR1, CALR, CAMK4, CASP3, CAT, CBS, CCL2, CCL3, CCL4, CCL5, CCR2, CCR4, CCR5, CCR7, CD180, CD19, CD2, CD22, CD247, CD27, CD274, CD28, CD38, CD4, CD40, CD40LG, CD46, CD55, CD59, CD69, CD70, CD72, CD79A, CD80, CD84, CD86, CD8A, CDKN1A, CDKN3, CEBPB, CENPA, CENPB, CFB, CFH, CFHR5, CFI, CFLAR, CFP, CHI3L1, CHUK, CIITA, CISH, CLEC12A, CLEC16A, CLEC4C, CLU, CNTF, COIL, COL4A4, COL4A5, COMP, CP, CR1, CR2, CREB1, CREM, CRH, CRP, CSF1, CSF2, CSF3, CSK, CSN1S1, CST3, CTLA4, CTSG, CX3CL1, CX3CR1, CXCL10, CXCL12, CXCL13, CXCL16, CXCL8, CXCL9, CXCR3, CXCR5, CYBA, CYP1A1, CYP2B6, CYP2C19, CYP2D6, CYP3A5, DDX39B, DDX41, DEFA1, DEFB4A, DEK, DNASE1, DNASE1L3, DNASE2, DNMT1, DNMT3A, DNMT3B, DPP4, DXO, EDN1, EFNA2, EGR2, EHMT2, ELANE, ELF1, ENG, ENO1, ESR1, ETS1, F2, F2R, F2RL1, F3, F8, FADD, FAM167A, FAN1, FAS, FASLG, FBL, FBN1, FCER2, FCGR1A, FCGR2A, FCGR2B, FCGR2C, FCGR3A, FCGR3B, FCN3, FCRL3, FGA, FGB, FGF2, FLG, FLT1, FN1, FOS, FOXO1, FOXO3, FOXP3, FSHR, FYN, GAS6, GATA3, GHR, GIMAP5, GPSM3, GSTM1, GSTP1, GSTT1, GUSB, H1-5, H2BC15, HAMP, HAVCR1, HAVCR2, HCLS1, HDAC1, HGF, HIC2, HIF1A, HLA-A, HLA-B, HLA-C, HLA-DMA, HLA-DMB, HLA-DPA1, HLA-DPB1, HLA-DQA1, HLA-DQA2, HLA-DQB1, HLA-DQB2, HLA-DRA, HLA-DRB1, HLA-DRB4, HLA-DRB5, HLA-G, HMGB1, HMOX1, HNRNPC, HNRNPDL, HPRT1, HSP90AA1, HSP90AB1, HSPA1B, HSPA2, HSPA4, HSPA8, HSPD1, ICAM1, ICOS, IDO1, IER3, IFIH1, IFNA1, IFNA17, IFNA2, IFNA5, IFNAR1, IFNB1, IFNG, IFNGR1, IFNGR2, IGBP1, IKZF1, IL10, IL10RA, IL10RB, IL12A, IL12B, IL12RB1, IL13, IL15, IL15RA, IL16, IL17A, IL17C, IL18, IL18BP, IL1A, IL1B, IL1R1, IL1R2, IL1RAPL2, IL1RN, IL2, IL21, IL21R, IL23A, IL23R, IL2RA, IL2RB, IL2RG, IL4, IL4R, IL5, IL6R, INS, INVS, IRAK1, IRF1, IRF3, IRF5, IRF7, IRF8, ISG15, ISG20, ITGA4, ITGAL, ITGAM, ITGAX, ITGB2, ITPR3, JAK1, JAZF1, KCP, KIAA0319L, KLRC1, KLRC2, KLRD1, KLRK1, LAMP1, LAMP2, LAMP3, LAT, LBR, LCK, LCN2, LCP2, LEP, LGALS1, LGALS3, LGALS8, LIF, LMAN1, LMNB1, LRP2, LRRC18, LSM2, LTA, LTF, LTK, LYN, MAN2A1, MAPK1, MAPK8, MASP2, MAVS, MBL2, MBP, MECP2, MEFV, MICA, MICB, MIF, MMP12, MMP2, MMP3, MMP9, MPIG6B, MPL, MPO, MSH5, MTHFR, MTOR, MX1, MYD88, MYH9, NAT2, NCF1, NCR3, NEGR1, NEU1, NFATC2, NFKB1, NFKBIA, NID1, NIN, NKX2-5, NLRP1, NLRP3, NOD2, NOS2, NOS3, NOTCH1, NOTCH4, NPHP1, NPHS1, NPHS2, NPY, NR3C1, NT5C3A, NTNG2, NUCLEOLIN, OAS1, OCA2, OSM, P2RY12, PADI4, PATZ1, PDCD1, PDGFRA, PHRF1, PIK3CG, PLA2G2A, PLA2G7, PLA2R1, PLAT, PLCG1, PLCG2, PLG, PNP, POMC, PON1, PON3, PPARG, PPIA, PPP2CA, PRDM1, PRF1, PRKACA, PRKAR2B, PRKCD, PRL, PRLR, PROCR, PRRC2A, PRTN3, PSMB8, PSME3, PSORS1C1, PTEN, PTGER4, PTGS2, PTK2, PTPN11, PTPN22, PTPN6, PTPRC, PTX3, PXK, RAG1, RAG2, RASGRP1, RASGRP3, RBP4, RECK, REN, RFX1, RIGI, RNPC3, RO60, RPL5, RPL7, RPLP0, RPLP2, RUNX1, S100A8, S100A9, SAMHD1, SAT1, SELE, SELL, SELP, SERPINB1, SERPINC1, SERPINE1, SERPING1, SFTPD, SH2B3, SIGLEC1, SLAMF1, SLAMF7, SLC15A4, SLC22A4, SLC5A11, SMAD3, SNRNP70, SNRPA, SNRPD1, SNRPN, SOCS1, SOCS3, SOCS6, SOD1, SOD2, SPMIP7, SPP1, SPTAN1, SRF, SRSF1, SSB, SSRP1, STAT1, STAT3, STAT4, STING1, SULT1A3, SUMO4, SYK, SYNPO, TAP1, TAP2, TBK1, TBP, TBX21, TBXT, TCF19, TCF4, TFRC, TGFB1, THBD, THBS1, THPO, TINAG, TINAGL1, TINF2, TLR2, TLR3, TLR4, TLR5, TLR7, TLR8, TLR9, TNF, TNFAIP3, TNFRSF10A, TNFRSF13B, TNFRSF13C, TNFRSF17, TNFRSF1A, TNFRSF1B, TNFRSF4, TNFRSF6B, TNFSF10, TNFSF12, TNFSF13, TNFSF13B, TNFSF4, TNIP1, TNKS, TNPO3, TNXB, TOP1, TP53, TPI1, TPMT, TPO, TRADD, TRAF1, TRAF2, TRAF3IP2, TRAF6, TRB, TREH, TREX1, TRIM21, TRPC6, TSBP1, TTC21B, TUBB1, TUG1, TYK2, UBE2L3, UMOD, USP18, VAV1, VCAM1, VDR, VEGFA, VTN, VWF, WDFY4, WDR19, WHR1, YWHAB, ZAP70, ZEB1

Column: Table7.xlsx-TCMSP-Source_TCMSP
Genes (73): ABCA1, ABCC4, ABCG1, ADRA1B, ADRA1D, ADRB2, ALDH2, ALDH3A1, ALOX5, BAX, BCL2, C1R, CASP3, CASP8, CASP9, CCND1, CDK4, CETP, CHRM1, CHRM2, CHRM3, CHRM4, CHRNA2, CHRNA7, COL1A2, DRD1, EGF, G6PD, GABRA1, GABRA2, GABRA3, GABRA5, GLB1, HERC5, HSP90AA1, HTR2A, JUN, KCNH2, KCNK10, KCNK2, MAP2, MAPK1, NCOA2, NOS3, NR3C2, OPRM1, PDE3A, PECAM1, PGR, PIK3CG, PLA2G4D, PON1, PPARG, PRKACA, PRKCA, PRKCB, PTEN, PTGES, PTGES2, PTGS1, PTGS2, RELA, RXRA, RXRG, SCN5A, SELP, SLC6A2, SLC6A4, TGFB1, TNFRSF1A, TNFRSF1B, TRPV1, UCP2

Column: Table7.xlsx-pharmmapper-Source_Pharmmapper
Genes (42): ADAM17, AKR1B1, AKR1C2, ALB, APOA2, AR, BCHE, BMP2, CA2, CASP3, CASP7, CDK2, CES1, CFB, CLPP, ESR1, F10, FKBP1A, GC, GSTP1, HSD17B11, ITGAL, KDR, KIF11, MAOB, MAPK1, MAPK10, MAPK14, MAPK8, MAPKAPK2, MMP13, MMP3, PGR, PIM1, PPARG, PPIA, RORA, SEC14L2, STS, SULT2A1, THRB, TTR

Column: Table7.xlsx-Total-Total
Genes (111): ABCA1, ABCC4, ABCG1, ADAM17, ADRA1B, ADRA1D, ADRB2, AKR1B1, AKR1C2, ALB, ALDH2, ALDH3A1, ALOX5, APOA2, AR, BAX, BCHE, BCL2, BMP2, C1R, CA2, CASP3, CASP7, CASP8, CASP9, CCND1, CDK2, CDK4, CES1, CETP, CFB, CHRM1, CHRM2, CHRM3, CHRM4, CHRNA2, CHRNA7, CLPP, COL1A2, DRD1, EGF, ESR1, F10, FKBP1A, G6PD, GABRA1, GABRA2, GABRA3, GABRA5, GC, GLB1, GSTP1, HERC5, HSD17B11, HSP90AA1, HTR2A, ITGAL, JUN, KCNH2, KCNK10, KCNK2, KDR, KIF11, MAOB, MAP2, MAPK1, MAPK10, MAPK14, MAPK8, MAPKAPK2, MMP13, MMP3, NCOA2, NOS3, NR3C2, OPRM1, PDE3A, PECAM1, PGR, PIK3CG, PIM1, PLA2G4D, PON1, PPARG, PPIA, PRKACA, PRKCA, PRKCB, PTEN, PTGES, PTGES2, PTGS1, PTGS2, RELA, RORA, RXRA, RXRG, SCN5A, SEC14L2, SELP, SLC6A2, SLC6A4, STS, SULT2A1, TGFB1, THRB, TNFRSF1A, TNFRSF1B, TRPV1, TTR, UCP2

Column: Table10.xlsx-Sheet1-PTGS1
Genes (110): ABCA1, ABCC4, ABCG1, ADAM17, ADRA1B, ADRA1D, ADRB2, AKR1B1, AKR1C2, ALB, ALDH2, ALDH3A1, ALOX5, APOA2, AR, BAX, BCHE, BCL2, BMP2, C1R, CA2, CASP3, CASP7, CASP8, CASP9, CCND1, CDK2, CDK4, CES1, CETP, CFB, CHRM1, CHRM2, CHRM3, CHRM4, CHRNA2, CHRNA7, CLPP, COL1A2, DRD1, EGF, ESR1, F10, FKBP1A, G6PD, GABRA1, GABRA2, GABRA3, GABRA5, GC, GLB1, GSTP1, HERC5, HSD17B11, HSP90AA1, HTR2A, ITGAL, JUN, KCNH2, KCNK10, KCNK2, KDR, KIF11, MAOB, MAP2, MAPK1, MAPK10, MAPK14, MAPK8, MAPKAPK2, MMP13, MMP3, NCOA2, NOS3, NR3C2, OPRM1, PDE3A, PECAM1, PGR, PIK3CG, PIM1, PLA2G4D, PON1, PPARG, PPIA, PRKACA, PRKCA, PRKCB, PTEN, PTGES, PTGES2, PTGS2, RELA, RORA, RXRA, RXRG, SCN5A, SEC14L2, SELP, SLC6A2, SLC6A4, STS, SULT2A1, TGFB1, THRB, TNFRSF1A, TNFRSF1B, TRPV1, TTR, UCP2
